Gene lists read by software from the paper's tables and supplementary files (Rummagene). Names were converted to human gene symbols, whatever the organism studied; row order is not kept.

Genes (27): EMB, CYP27A1, DNM1L, MT-ND6, SLC5A12, LDHAL6B, HSD17B10, MT-ND5, HPDL, MT-CO3, MT-CO1, SLC16A7, MT-ND1, SLC5A8, SLC16A3, COG8, SLC16A8, LDHC, SLC16A1, LDHAL6A, COX16, KARS1, LDHA, MT-CO2, LDHD, LDHB, MT-ND4
Column: Table2.xlsx-S1-Table_S1_List_of_LMEGs

Genes (25): SQOR, NDUFS2, ACADM, SURF1, COL4A1, CFI, SDHB, NDUFB8, FKRP, B3GALNT2, CPT2, ACAD9, CALR, CFH, FKTN, SCO2, DAG1, AKR1D1, CHEK2, NDUFAF3, SUCLG1, B4GAT1, MTRFR, CRPPA, CD46
Column: Table2.xlsx-S1-Unnamed_1

Genes (28): PLEC, MYC, OCRL, PNPLA2, KY, GATA2, IRAK1, LPIN1, PLA2G6, HMOX1, LYST, PIGA, MVK, LIPA, MPL, PIEZO1, LARGE1, GATA1, HBB, POMGNT1, HLA-DRB1, PITRM1, KCNN4, FLI1, POMGNT2, INPP5K, JAK2, GAA
Column: Table2.xlsx-S1-Unnamed_2

Genes (29): NDUFB10, ZNFX1, TP53, TET2, RHCE, RPS14, POMK, COA8, AIFM1, SLC4A1, RHD, ALDH4A1, RHAG, MRPL3, USB1, SLC25A13, POMT2, SLC19A1, RB1, SIL1, SPP1, RXYLT1, NDUFS4, TCIRG1, STAT4, VPS13A, GFM1, POMT1, SLC7A7
Column: Table2.xlsx-S1-Unnamed_3

Genes (26): MECP2, COX6B1, HTRA2, MRPS34, MT-ND3, MTFMT, GFM2, COX8A, MT-ATP6, COQ8A, MPV17, COX14, MDH2, COX15, NAXE, COX4I1, DARS2, LONP1, COX10, MT-ND2, COX20, NARS2, LIPT1, FOXRED1, ECHS1, LRPPRC
Column: Table2.xlsx-S1-Unnamed_4

Genes (29): NDUFAF6, NDUFA10, NDUFAF4, PDHX, NDUFA9, NDUFS7, PDHA1, NDUFAF8, NDUFB3, NDUFA6, NDUFA13, NDUFA11, NDUFA12, NDUFS1, NDUFAF1, NDUFAF2, NDUFB9, NDUFA1, NDUFS3, NDUFV2, COXFA4, NDUFS6, NDUFAF5, NDUFA8, NUBPL, NDUFS8, NDUFA2, NDUFB11, NDUFV1
Column: Table2.xlsx-S1-Unnamed_5

Genes (29): BCS1L, TRMT10C, SLC39A8, ATAD3A, RARS2, PNPT1, ADAMTS13, CHCHD10, ACAT2, TIMMDC1, TRAPPC12, SDHA, ATPAF2, C1QBP, PET117, TACO1, SLC25A4, AGK, SLC25A19, CA5A, CARS2, RMND1, TMEM126B, AARS2, PET100, TXN2, SLC19A3, SLC13A3, ACAT1
Column: Table2.xlsx-S1-Unnamed_6

Genes (29): DLD, CYC1, COQ4, HIBCH, COX5A, MPC1, ISCU, MICOS13, DNAJC19, FDX2, GOT2, CLPB, COX6A2, DGUOK, FASTKD2, COQ2, MIPEP, HMGCL, EARS2, FBXL4, FARS2, LYRM7, ISCA1, LIPT2, COQ9, GYS2, HS6ST2, LIAS, GTPBP3
Column: Table2.xlsx-S1-Unnamed_7

Genes (26): NGLY1, PUS1, NFS1, RARS1, POLG, PNPLA8, PDSS1, MTO1, MRPS28, RNASEH1, MRPL44, PC, PHKG2, NDUFC2, PMPCB, PNPO, PDSS2, MRPS16, MRPS22, MRPL12, PDP1, MRPS14, OGDH, PYGL, POLG2, RRM2B
Column: Table2.xlsx-S1-Unnamed_8

Genes (28): SLC25A42, UQCRQ, TRMT5, SCO1, SERAC1, YARS2, SLC25A3, TIMM22, SLC25A26, TUFM, TK2, TRMU, TWNK, SFXN4, SLC25A10, UQCRB, TMEM70, TARS2, TIMM50, TANGO2, SOD1, YARS1, TSFM, WARS2, IFT56, UQCRC2, SYNJ1, UQCC3
Column: Table2.xlsx-S1-Unnamed_9

Genes (23): UQCRQ, NDUFA8, HSD17B10, NAXE, ECHS1, TUFM, NDUFS6, NDUFB9, NDUFB11, CYC1, COX8A, COX5A, LDHB, COX4I1, NDUFA1, RPS14, C1QBP, MT-ND3, MRPS34, NDUFB10, MDH2, COX6B1, SOD1
Column: Table2.xlsx-S2-Table_S2_List_of_key_genes

Genes (22): COX14, ATAD3A, NDUFS3, NDUFAF8, MRPL12, NDUFB3, SFXN4, SURF1, CHCHD10, NDUFA2, NDUFAF2, NDUFS4, TXN2, LONP1, MICOS13, COXFA4, DGUOK, NDUFS8, NDUFA12, NDUFA6, NDUFV1, UQCRB
Column: Table2.xlsx-S2-Unnamed_1

Genes (5): COX8A, LDHB, NDUFB3, COXFA4, NDUFA1
Column: Table2.xlsx-S3-Table_S3_Cox_regression_of_dataset_TCGA-HNSC

Genes (6): PCDHGC5, NTS, MT3, GHRH, DDC, LCE2B
Column: Table2.xlsx-S6-Table_S6_List_of_miRNA_related_hub_genes

Genes (8): PCDHGC5, DDC, UCN3, GHRH, MT3, NTS, LCE2B, GAL
Column: Table1.xlsx-Sheet1-GAL

Paper: PMC12006151
